Source: Rummagene, which extracts columns of genes from supplementary tables. Genes are given as human symbols even where the study used another organism, and not in the table's order.

Genes (7): CDX2, KRT7, MLH1, MSH2, MSH6, PMS2, TP53
Column: cancers-16-01895.nxml-Table_1-Antigen

Paper: PMC11120584
